Source: Rummagene, which extracts columns of genes from supplementary tables. Genes are given as human symbols even where the study used another organism, and not in the table's order.

Genes (1145): AAMDC, AASDH, ABCA5, ABCB6, ABCD4, ABHD11, ABTB1, ACACA, ACAD10, ACD, ACSF2, ACTR10, ADAM10, ADAM22, ADAM9, ADCK5, ADCY1, ADCY3, ADCY7, ADCY9, ADD3, ADGRB1, ADGRB2, ADGRG5, ADGRL1, ADPGK, AFF4, AFMID, AGBL2, AGO1, AGRN, AKAP9, AKR1E2, AKT2, ALDH5A1, ALG2, ALKBH3, ALS2, ALS2CL, AMD1, AMN1, AMPD2, ANAPC10, ANAPC11, ANGEL2, ANKRD10, ANKRD13D, ANKRD16, ANKRD36, ANKRD46, ANO10, ANXA11, ANXA2, AP2M1, AP4M1, APBB2, ARB2A, ARFGEF2, ARHGEF1, ARHGEF25, ARHGEF26, ARID2, ARID4B, ARL13B, ARMC6, ARMCX5-GPRASP2, ARRB1, ARRB2, ARVCF, ASAH1, ASAH2B, ASAP2, ASB1, ASCC2, ASIC1, ASPH, ASXL1, ATAD2B, ATE1, ATF2, ATG13, ATG4B, ATG7, ATG9A, ATL2, ATP11A, ATP2A3, ATP2C2, ATP5ME, ATP6V1H, ATP7B, ATXN2L, ATXN3, AURKA, AXIN2, B3GALNT1, B4GALNT1, B4GALT4, BACC1, BANP, BBC3, BBS4, BCLAF1, BFAR, BICDL1, BKGD, BLOC1S6, BLTP1, BLTP2, BMP1, BNIP2, BOK, BOLA2-SMG1P6, BORA, BRAP, BRD4, BRF1, BROX, BRSK2, BRWD1, BSCL2, BTBD10, BTBD9, BTN2A1, BUD13, C1orf159, C2, C21orf58, C2CD2L, C2CD5, C6orf136, CALHM2, CALML4, CAMK2B, CAMSAP1, CANT1, CAPN10, CARD19, CARF, CARM1, CARMIL2, CCDC122, CCDC125, CCDC15, CCDC150, CCDC170, CCDC78, CCDC9, CCDC90B, CCDC91, CCNB1, CCNB1IP1, CCNY, CD44, CDC14B, CDC7, CDCA3, CDCA7, CDK10, CDK11A, CDK11B, CDK19, CDK7, CDKAL1, CDKN3, CDS1, CELF1, CENPX, CEP164, CEP192, CEP20, CEP72, CEP76, CEP89, CERCAM, CERT1, CFAP44, CFAP92, CFDP1, CHCHD7, CHD1L, CHD8, CHEK2, CHFR, CHMP3, CHN1, CHP1, CHPF2, CHRAC1, CIPC, CKAP2L, CLASP1, CLK2, CLN3, CNIH4, CNKSR1, CNNM2, CNOT10, CNOT2, CNOT6, COA8, COBL, COG3, COMMD4, COPB2, COPE, COPG1, COPS3, COPS7A, COX7A2, CPLANE1, CPNE1, CRACD, CREBBP, CRELD1, CREM, CRIM1, CROCC, CRTC1, CRTC2, CS, CSAD, CSNK1D, CSNK1E, CTBP2, CTC1, CTNND1, CTSB, CXXC5, CYP4F11, D2HGDH, DAGLA, DALRD3, DBI, DCAF16, DCAF17, DCAKD, DCST2, DCTN2, DCUN1D4, DCXR, DDHD2, DDR1, DDX3X, DDX5, DDX52, DECR1, DEK, DENND10, DENND1B, DFFB, DGAT1, DGUOK, DHDDS, DHPS, DHRS12, DLGAP5, DMAC2, DMAC2L, DMKN, DMTF1, DMXL1, DMXL2, DNAJB4, DNAJC16, DNAJC22, DNAJC27, DNASE1, DNM1, DOCK6, DOCK7, DOCK8, DOLPP1, DOP1A, DPAGT1, DPF1, DPP7, DSC2, DSTYK, DTWD1, DTX2, DUS1L, DUSP16, E4F1, EAPP, ECT2, EDRF1, EED, EEF1D, EFCAB14, EFHC1, EGFL7, EHMT1, EIF2B3, EIF4E, EIF4G1, EIF4H, ELOC, ELOVL7, EMC10, EMC2, EML2, ENDOV, ENOSF1, ENTR1, ENTREP3, EOLA2, EP300, EP400, EPB41L1, EPHB4, EPN2, ERAL1, ERBIN, ERCC1, ERCC6, ERMP1, ESR1, ETHE1, EXOC7, EXOG, EXOSC1, EYA3, FAF2, FAHD2B, FAM193B, FAM219B, FAM221A, FAM234A, FANCD2, FANCI, FBF1, FBRSL1, FBXL12, FBXO41, FCHO1, FDPS, FGFR1, FIGNL1, FIRRM, FLNA, FOXRED1, FRMD4A, FRS2, FRYL, FXR1, GAA, GAB2, GALNT10, GALNT11, GANAB, GAPVD1, GATAD2A, GATD1, GBP2, GCNT1, GFRA1, GGA1, GGT5, GIGYF2, GINS3, GIT2, GLMP, GNB2, GOLGA4, GOLGB1, GORAB, GORASP1, GPATCH2, GPATCH2L, GPHRB, GPR180, GPS1, GRAMD4, GRB10, GREB1, GRIN3B, GRIPAP1, GSN, GSTM4, GTF2H2, GTF2IRD2B, GUK1, HACD1, HACL1, HDAC10, HDAC8, HEATR3, HECTD1, HELZ, HEXD, HIKESHI, HIPK1, HMCES, HMCN1, HNRNPC, HNRNPH1, HOMEZ, HPS4, HSCB, HSD3B7, HSF1, HSF4, HYOU1, IAH1, ICE2, IDE, IFT122, IGSF9, IKBIP, IKBKB, IL17RC, ILF3, ING5, INO80E, INPP5K, INTS4, INTS6, INTS8, IP6K2, IQCB1, IRF3, IRX4, ISYNA1, ITGA2B, ITGB1BP1, ITGB4, ITGB5, ITPA, ITPR3, ITSN2, JMJD7-PLA2G4B, JMJD8, JTB, KAT5, KATNA1, KCNAB2, KDM2B, KDM6A, KIAA0040, KIAA0825, KIAA1191, KIF12, KIF1B, KIF23, KIF24, KIF4A, KIFC3, KIZ, KLC1, KLHDC4, KLHL28, KLHL7, KLHL8, KLK8, KMT2D, KMT2E, KTN1, L3MBTL1, LAMA5, LARGE1, LARP4, LCA5L, LCMT1, LDAF1, LDAH, LETMD1, LLGL2, LMBR1, LMF2, LRP8, LRPPRC, LRR1, LRRC42, LRRC75B, LRRFIP1, LRRFIP2, LSM14A, LTBP3, LTBP4, LYPD6B, LYRM1, MAGI1, MAMDC4, MAN2A2, MAN2C1, MANBAL, MAP3K6, MAP4K2, MAPK11, MAPK15, MAPK3, MARCHF8, MARF1, MARK2, MAST2, MATCAP2, MBNL1, MBTD1, MCM3AP, MCRIP2, MCU, MDM2, MECP2, MECR, MED12L, MED15, MED30, MEF2A, MEGF6, MEGF8, MEIS3, METAP1, METTL26, METTL4, METTL6, MFF, MFSD6, MICALL2, MINDY3, MIOS, MLEC, MLH1, MLH3, MLLT10, MLPH, MMAB, MMS19, MMS22L, MNMIP1, MOCS1, MORN1, MORN4, MOSPD1, MPDU1, MPDZ, MPHOSPH9, MPPE1, MROH6, MRPL55, MRPS15, MRPS28, MSANTD3, MST1R, MTCH2, MTMR10, MTMR11, MTMR3, MTO1, MTRES1, MTSS1, MUC1, MVK, MYEF2, MYG1, MYH10, MYL12A, MYO1B, MYO5C, MYO9A, NAA16, NAB2, NADK, NAE1, NAP1L4, NASP, NBAS, NBDY, NBEAL2, NBPF11, NBPF12, NBPF8, NCAPD3, NCKAP5, NCKAP5L, NCOA5, NCOA6, NECAB3, NECAP1, NEDD1, NEDD4, NEDD8, NEIL2, NEK3, NEURL4, NFIX, NFXL1, NIN, NINL, NIPSNAP2, NME1-NME2, NME4, NME6, NMRAL1, NOD1, NOL6, NOM1, NPDC1, NPEPL1, NPEPPS, NPHP4, NPIPA1, NPIPB5, NPNT, NPRL3, NQO2, NR1H3, NRDE2, NRIP1, NRSN2, NSD2, NSL1, NSUN7, NT5C2, NT5M, NUP58, NUP62, NVL, OAZ3, OCRL, ODF2L, ODR4, OGA, OGG1, OLA1, OPA1, OPHN1, OS9, OSBPL1A, OSBPL2, OSBPL8, PABPC4, PAK4, PAPOLG, PARPBP, PBRM1, PCED1A, PCGF3, PCM1, PCNP, PCNT, PCNX3, PCOLCE, PCSK7, PCYT2, PDCD10, PDPR, PDS5A, PEX16, PEX19, PFDN5, PFKL, PGS1, PHC1, PHF19, PHKA2, PHKG2, PHLPP2, PIAS2, PICALM, PIEZO1, PIF1, PIGB, PIGN, PIGQ, PIK3CB, PILRB, PISD, PITPNM2, PLAUR, PLCD4, PLD1, PLD3, PLEC, PLEKHG2, PLEKHM2, PLXNB2, PML, PNPO, POC1B, POFUT2, POLD1, POLD2, POLM, POLR2J3, POT1, PPARA, PPDPF, PPFIBP1, PPM1N, PPP1R13L, PPP1R35, PPP2R2C, PPP2R2D, PPP4R3B, PPP6R2, PPP6R3, PRDX5, PREB, PRELID2, PRG4, PRKAA1, PRKAB2, PRKAR1A, PRKD1, PRMT7, PROSER3, PRR11, PRR13, PRR14, PRR5, PRRC2A, PRRG1, PRUNE1, PSMC5, PSMD6, PTBP3, PTK2, PTPN12, PTPN13, PTPN4, PTPN6, PTPRA, PTPRS, PUS7, PVR, PXMP2, PYCR1, PYROXD2, QTMAN, RAB28, RAB4B, RABGAP1L, RABGEF1, RABL2B, RAD51AP1, RAD51C, RAD54B, RALGAPA2, RANBP17, RAPGEF2, RASSF8, RBBP4, RBBP5, RBM25, RBM4, RBM41, RBM42, RBM5, RC3H2, RCC1, RECQL, REEP4, RELCH, REPS1, RERE, RET, RETREG3, REV1, RFC2, RFC4, RFESD, RGL2, RHBDD1, RHBG, RHOBTB3, RHPN1, RILPL2, RIPOR3, RLIM, RNF13, RNF207, RNF4, RNPC3, RNPEPL1, RPL17, RPP40, RPS6KA4, RPS6KC1, RPS6KL1, RPUSD1, RTCA, RTEL1, RTF2, RWDD2B, RWDD3, RYK, S100A13, SAC3D1, SAMD10, SAPCD2, SART3, SBF2, SCAF11, SCAMP1, SCMH1, SCP2, SCRIB, SCUBE2, SCYL3, SDHAF2, SDS, SEC16A, SEC23B, SEC24B, SEC24C, SEC31A, SELENBP1, SEMA3C, SEMA4C, SEMA4D, SENP1, SENP7, SERPINH1, SETD5, SF1, SFXN2, SGCE, SGF29, SGSM2, SH3BP2, SH3D19, SH3GLB2, SHC1, SHOC2, SHROOM1, SIMC1, SIN3B, SIRT5, SIRT7, SIX5, SKP1, SLC12A4, SLC12A8, SLC12A9, SLC16A6, SLC22A17, SLC25A14, SLC25A19, SLC25A23, SLC25A26, SLC25A29, SLC25A30, SLC25A40, SLC29A2, SLC2A8, SLC35B1, SLC35B3, SLC35D4, SLC38A1, SLC39A1, SLC39A9, SLC3A2, SLC50A1, SLC67A1, SLC6A6, SLC9A7, SLC9A8, SLC9D1, SLCO4A1, SLTM, SMAD2, SMARCC2, SMARCD1, SMC3, SMC4, SMC6, SMCHD1, SMIM29, SMN2, SMPDL3A, SMYD3, SNED1, SNX14, SNX6, SNX7, SORD, SP100, SPEN, SPG11, SPG21, SPIDR, SPIN1, SPINT1, SPOP, SPOUT1, SPRING1, SPRYD7, SRCAP, SREBF1, SRP54, SRP9, SRPK2, SRRM2, SRSF10, SRSF11, SRSF7, SSBP2, SSH1, SSH3, SSR1, SSR4, SSX2IP, ST3GAL3, ST7, STAG1, STARD3, STAU1, STING1, STK25, STN1, STOML1, STPG1, STX16, SUCO, SUDS3, SUGP2, SULF1, SULT1A3, SUMF2, SUMO1, SUN1, SUPT3H, SUSD4, SYNE1, SYT1, SYT10, TADA2A, TAF2, TAF6L, TANGO2, TANK, TARBP2, TARS2, TASOR, TASOR2, TAX1BP3, TBC1D10B, TBC1D15, TBC1D31, TBC1D5, TBC1D8, TBC1D9B, TBCD, TBL1XR1, TCAF1, TCEA1, TCEA2, TCF25, TCF7L2, TCTN3, TDP1, TELO2, TENT2, TESC, TEX14, TEX264, TEX9, THNSL2, THRAP3, TIMM17B, TIMM23, TIMM50, TIMMDC1, TLE2, TLK1, TM7SF2, TM7SF3, TMC4, TMC6, TMCC1, TMCO4, TMEM106C, TMEM116, TMEM126B, TMEM129, TMEM141, TMEM150A, TMEM161B, TMEM179B, TMEM214, TMEM219, TMEM230, TMEM260, TMEM39A, TMEM44, TMEM51, TMEM53, TMEM62, TMEM87B, TMEM94, TNFRSF12A, TNFRSF18, TNFRSF25, TNK2, TNNT1, TNRC18, TNS2, TOLLIP, TOM1L2, TOP1MT, TOP2B, TOP6BL, TP53BP2, TPCN2, TPD52L1, TPTE, TRAF3, TRAPPC1, TRAPPC6A, TRAPPC8, TRDMT1, TRIM27, TRIP11, TRIT1, TRMT1, TRMT13, TROAP, TRPS1, TRPT1, TSC22D4, TSG101, TSLIG1, TSN, TSPAN5, TSSC4, TTC13, TTC23, TTLL3, TUBD1, TVP23C-CDRT4, TXNDC11, TXNL4A, TYK2, U2AF2, UBA2, UBE2B, UBE2C, UBE2K, UBE2Q2, UBE2S, UBE2V1, UBE3A, UBL7, UBR3, UBR5, UBXN11, UCHL5, UEVLD, UGDH, ULK2, UNK, URB2, UROS, USO1, USP33, USP37, USP39, USP4, VAPB, VAX2, VEZT, VIPAS39, VPS54, VSIG10, VTA1, WBP1, WDFY3, WDR18, WDR20, WDR37, WDR41, WDR77, WDR90, WNK2, WNT10B, WNT7B, WWP2, XIAP, XKR8, XPO4, XPOT, XRRA1, YAP1, YDJC, YIPF3, YKT6, YY1AP1, ZBTB35, ZBTB44, ZBTB7B, ZC3H14, ZC3H4, ZCCHC7, ZCWPW1, ZDHHC16, ZDHHC17, ZDHHC23, ZFAND1, ZFAND3, ZFYVE16, ZFYVE21, ZGRF1, ZMAT3, ZMIZ1, ZMYM4, ZNF107, ZNF114, ZNF138, ZNF182, ZNF184, ZNF189, ZNF26, ZNF260, ZNF28, ZNF326, ZNF329, ZNF367, ZNF383, ZNF417, ZNF433, ZNF44, ZNF567, ZNF587B, ZNF620, ZNF627, ZNF638, ZNF639, ZNF652, ZNF654, ZNF664, ZNF680, ZNF688, ZNF692, ZNF706, ZNF708, ZNF749, ZNF766, ZNF845, ZNF875, ZNG1A, ZNG1B, ZSCAN21, ZSWIM7, ZW10
Column: can-25-4971_table_s18_suppst18.xlsx-sgSRRM2_1-SE_MATS_JC-geneSymbol

Genes (178): ABHD11, ABI2, ACADVL, ACOT8, ACTB, ADAM17, ADGRG1, AFF1, AGPAT3, AK1, AKAP10, ALAS1, AP1G2, ARTN, ASTN2, ATF6B, ATXN2L, ATXN7L3, B4GALT3, BLTP1, BRD8, C1orf159, CACNA1H, CAMTA2, CASP9, CCDC24, CCDC83, CDKN3, CENPK, CEP192, CEP57L1, CFAP119, CHD3, CHTF18, CLASP1, CLASRP, COL5A1, CORO1B, CPLANE1, DCUN1D2, DDX3X, DEF8, DEPDC5, DHX29, DMKN, DMPK, DNAAF3, DPH2, DPP7, EIF4A1, ELAC1, EMC9, EPS8L2, ERI3, ESRP2, FAM111A, FANK1, FBXW5, GOSR2, GPAA1, HDAC4, HMG20B, HMGN1, HRAS, INO80E, INPPL1, IPO4, IRF3, KLC2, LRBA, MAN2A2, MARS1, MATK, MED24, METTL17, MGAT4B, MLLT10, MOV10, MPV17, MVD, MYL6, MYO19, NAT9, NBPF3, NDUFAF5, NKAPD1, NR4A2, NUP214, NUP62, OSBPL7, PABPC1L, PAQR6, PDCD4, PDIA2, PFAS, PGS1, PHB2, PHF23, PIGQ, PIP5K1A, PLAGL1, PLEKHA6, PLEKHH2, POLK, PON2, PPOX, PRPF3, PRR13, PTMS, PTOV1, RABGGTA, RABL2B, RASSF8, RNF31, RPAIN, RSRP1, RTEL1, RUSC1, RWDD4, SBNO1, SCYL1, SEMA3B, SF1, SLC27A3, SLC67A2, SLTM, SMTN, SNX5, SPAG7, STAT3, STK36, SYNE4, SYTL1, TANGO2, TBC1D16, TCF12, TCF3, TCOF1, TDRD3, TGFBI, TLE3, TMEM141, TMEM25, TMEM39B, TMX2, TNIP1, TNK2, TREX2, TRIM8, TRIQK, TRMU, TRPT1, TSACC, TSC2, TSGA10, TTC39B, TTC6, TTPAL, TUT4, ULK2, UNC13D, UROS, USP33, VARS2, VIPR1, VMP1, WDR27, WDR45, WDR90, ZC3H13, ZCWPW1, ZGPAT, ZNF226, ZNF227, ZNF232, ZNF276, ZNF561, ZNF875
Column: can-25-4971_table_s19_suppst19.xlsx-sgSRRM2_2-A3SS_MATS_JC-GeneID

Genes (177): ABHD11, ABI2, ACADVL, ACOT8, ACTB, ADAM17, ADGRG1, AFF1, AGPAT3, AK1, AKAP10, ALAS1, AP1G2, ARTN, ASTN2, ATF6B, ATXN2L, ATXN7L3, B4GALT3, BLTP1, BRD8, C1orf159, CACNA1H, CAMTA2, CASP9, CCDC24, CCDC83, CDKN3, CENPK, CEP192, CEP57L1, CFAP119, CHD3, CHTF18, CLASP1, CLASRP, COL5A1, CORO1B, CPLANE1, DCUN1D2, DDX3X, DEF8, DEPDC5, DHX29, DMKN, DMPK, DNAAF3, DPH2, DPP7, EIF4A1, ELAC1, EMC9, EPS8L2, ERI3, ESRP2, FAM111A, FANK1, FBXW5, GOSR2, GPAA1, HDAC4, HMG20B, HMGN1, HRAS, INO80E, INPPL1, IPO4, IRF3, KLC2, LRBA, MAN2A2, MATK, MED24, METTL17, MGAT4B, MLLT10, MOV10, MPV17, MVD, MYL6, MYO19, NAT9, NBPF3, NDUFAF5, NKAPD1, NR4A2, NUP214, NUP62, OSBPL7, PABPC1L, PAQR6, PDCD4, PDIA2, PFAS, PGS1, PHB2, PHF23, PIGQ, PIP5K1A, PLAGL1, PLEKHA6, PLEKHH2, POLK, PON2, PPOX, PRPF3, PRR13, PTMS, PTOV1, RABGGTA, RABL2B, RASSF8, RNF31, RPAIN, RSRP1, RTEL1, RUSC1, RWDD4, SBNO1, SCYL1, SEMA3B, SF1, SLC27A3, SLC67A2, SLTM, SMTN, SNX5, SPAG7, STAT3, STK36, SYNE4, SYTL1, TANGO2, TBC1D16, TCF12, TCF3, TCOF1, TDRD3, TGFBI, TLE3, TMEM141, TMEM25, TMEM39B, TMX2, TNIP1, TNK2, TREX2, TRIM8, TRIQK, TRMU, TRPT1, TSACC, TSC2, TSGA10, TTC39B, TTC6, TTPAL, TUT4, ULK2, UNC13D, UROS, USP33, VARS2, VIPR1, VMP1, WDR27, WDR45, WDR90, ZC3H13, ZCWPW1, ZGPAT, ZNF226, ZNF227, ZNF232, ZNF276, ZNF561, ZNF875
Column: can-25-4971_table_s19_suppst19.xlsx-sgSRRM2_2-A3SS_MATS_JC-geneSymbol

Genes (135): ABCC3, ABHD11, ADAMTS19, AFMID, AMDHD2, ANAPC15, AP4M1, ATXN2L, BCS1L, BLVRB, CACNA1D, CAPS, CARD19, CARM1, CCDC66, CDK10, CENPX, CHTF18, CLN3, CNDP2, CNOT1, CPEB2, CPNE1, CPT2, CTIF, DCUN1D4, DPH1, EFR3A, EIF3K, ENY2, ERI2, ESYT3, EZH2, FANCL, FIGNL1, GAA, GATD1, GEMIN8, GOLGB1, GOSR2, HAUS1, HECTD4, HEXA, HM13, HPS5, HSF1, HSF2BP, IFI6, IRAK4, JMJD8, KAT6B, KLHL36, KREMEN1, LARP7, MAN2A2, MARF1, MCOLN3, MCRIP2, MICALL2, MKNK1, MLH1, MLX, MPI, MRPL43, MRPL55, MYL6, MYO5C, NARF, NCOR2, NDUFAF7, NFKBIL1, NPEPPS, NPHP3, NR3C1, NUDT12, NUP98, OCIAD1, OS9, P4HA2, PABPC4, PACS2, PARL, PAXBP1, PCSK4, PEX1, PFDN5, PHACTR4, PIGG, PIGT, PITRM1, PNKP, PNPO, POFUT2, PQBP1, PRRG2, PRRT2, PSMC3IP, RACK1, RPS16, RTN2, SELENBP1, SEMA3B, SERHL2, SFSWAP, SHANK2, SLC44A2, SMARCC2, SMIM22, SMIM29, SPECC1, SPTAN1, SRRM1, ST3GAL3, STX16, SUV39H2, TCF25, TGFBI, THBS3, TM7SF2, TMEM150A, TOM1, UBE2V1, VAMP7, WBP1, WDR83, WWC2, ZDHHC4, ZFPL1, ZGPAT, ZHX3, ZNF34, ZNF558, ZNF621, ZNF707, ZWINT
Column: can-25-4971_table_s19_suppst19.xlsx-sgSRRM2_2-A5SS_MATS_JC-GeneID

Genes (136): ABCC3, ABHD11, ADAMTS19, AFMID, AMDHD2, ANAPC15, AP4M1, ATXN2L, BCS1L, BLVRB, CACNA1D, CAPS, CARD19, CARM1, CCDC66, CDK10, CENPX, CHTF18, CLN3, CNDP2, CNOT1, CPEB2, CPNE1, CPT2, CTIF, DCUN1D4, DPH1, EFR3A, EIF3K, ENY2, ERI2, ESYT3, EZH2, FANCL, FIGNL1, GAA, GATD1, GEMIN8, GOLGB1, GOSR2, HAUS1, HECTD4, HEXA, HM13, HPS5, HSF1, HSF2BP, IFI6, IRAK4, JMJD8, KAT6B, KLHL36, KREMEN1, LARP7, MAN2A2, MARF1, MCOLN3, MCRIP2, MICALL2, MKNK1, MLH1, MLX, MPI, MRPL43, MRPL55, MYL6, MYO5C, NARF, NCOR2, NDUFAF7, NFKBIL1, NPEPPS, NPHP3, NR3C1, NUDT12, NUP98, OCIAD1, OS9, P4HA2, PABPC4, PACS2, PARL, PAXBP1, PCSK4, PEX1, PFDN5, PHACTR4, PIGG, PIGT, PITRM1, PNKP, PNPO, POFUT2, PQBP1, PRRG2, PRRT2, PSMC3IP, RACK1, RPS16, RTN2, SELENBP1, SEMA3B, SERHL2, SFSWAP, SHANK2, SLC44A2, SMARCC2, SMIM22, SMIM29, SPECC1, SPTAN1, SRRM1, ST3GAL3, STX16, SUV39H2, TBC1D7, TCF25, TGFBI, THBS3, TM7SF2, TMEM150A, TOM1, UBE2V1, VAMP7, WBP1, WDR83, WWC2, ZDHHC4, ZFPL1, ZGPAT, ZHX3, ZNF34, ZNF558, ZNF621, ZNF707, ZWINT
Column: can-25-4971_table_s19_suppst19.xlsx-sgSRRM2_2-A5SS_MATS_JC-geneSymbol

Genes (74): ABCC10, ACTN1, ADAM9, ADGRB2, ATP6V0D1, C2CD2, CARF, CCNL2, CKMT1B, COA1, COL5A1, COPE, CPAP, CYRIB, DIAPH3, DNM1L, EIF3E, EIF4G1, ELMOD3, EXOC7, FAM120B, FBXO7, GEN1, GLMN, INPPL1, KIF23, KLHL20, LAMA3, LOC102724594, LTBP4, MAPK10, MAST4, MEGF6, NBPF12, NUDT7, OBSCN, OSBPL1A, PARD3B, PARPBP, PIGQ, PIKFYVE, PLEKHA6, PRUNE1, RAD51D, RGS11, RPL21, SBNO1, SLC25A35, SLC2A11, SLC4A10, SLC66A2, SLC67A1, SNX19, SPIDR, SPINT1, SSBP2, ST7L, STRADA, TARDBP, TM7SF2, TMCC1, TMX2, TPTE, TRMT2B, TSC22D4, UBE2F, VPS26A, VTCN1, WASHC3, YY1AP1, ZC3H14, ZKSCAN8, ZMYND8, ZNG1B
Column: can-25-4971_table_s19_suppst19.xlsx-sgSRRM2_2-MXE_MATS_JC-GeneID

Genes (75): ABCC10, ACTN1, ADAM9, ADGRB2, ATP6V0D1, BORCS8-MEF2B, C2CD2, CARF, CCNL2, CKMT1B, COA1, COL5A1, COPE, CPAP, CYRIB, DIAPH3, DNM1L, EIF3E, EIF4G1, ELMOD3, EXOC7, FAM120B, FBXO7, GEN1, GLMN, INPPL1, KIF23, KLHL20, LAMA3, LOC102724594, LTBP4, MAPK10, MAST4, MEGF6, NBPF12, NUDT7, OBSCN, OSBPL1A, PARD3B, PARPBP, PIGQ, PIKFYVE, PLEKHA6, PRUNE1, RAD51D, RGS11, RPL21, SBNO1, SLC25A35, SLC2A11, SLC4A10, SLC66A2, SLC67A1, SNX19, SPIDR, SPINT1, SSBP2, ST7L, STRADA, TARDBP, TM7SF2, TMCC1, TMX2, TPTE, TRMT2B, TSC22D4, UBE2F, VPS26A, VTCN1, WASHC3, YY1AP1, ZC3H14, ZKSCAN8, ZMYND8, ZNG1B
Column: can-25-4971_table_s19_suppst19.xlsx-sgSRRM2_2-MXE_MATS_JC-geneSymbol

Genes (229): ABCA2, ABCF3, ABTB1, ACADVL, ACTB, ACTG1, ADD1, ALDH3B1, ALG10, AMBRA1, AMDHD2, AMT, ARHGAP27, ARL6IP4, ATAD3B, ATP5F1D, ATP5MC1, ATP6V0B, ATXN2L, AXIN1, BAIAP3, BAP1, BCKDK, CALCOCO1, CALCR, CARD9, CARS1, CCDC78, CCNDBP1, CDIN1, CDK16, CFAP119, CFB, CLIC3, CLK1, CLTCL1, CNOT3, COG4, COL1A1, COMMD4, CPSF1, CPSF7, CRIP2, CTNNB1, CTU2, CXXC1, DCTN1, DDX39A, DDX3X, DDX41, DECR2, DENND4B, DKC1, DMKN, DNASE1, DPP7, DPY19L3, DRG2, DVL2, ECM1, EFTUD2, EIF2B4, EME1, EPN3, ERBB3, ESPN, ESYT3, EXOC7, FANK1, FBXW5, FLOT1, FSTL3, FXR1, GGA3, GIGYF1, GNPTG, GPAA1, GPAT4, GPS2, GRINA, GTF2H4, HAX1, HDAC3, HIRIP3, HK1, HMG20B, HMGA1, HNRNPM, HRAS, HSF4, HSPH1, IDH3G, IFRD2, IKBKB, ING4, IPO4, JMJD7-PLA2G4B, JMJD8, JUP, KAT6B, KIF22, LARP1B, LAT, LDLRAP1, LEMD3, LLGL1, LOC102724594, LSR, LSS, LTA4H, LTBR, MAD2L2, MAMDC4, MAN2C1, MAP3K1, MAP3K14, MARF1, MARS1, MED12, MED15, METTL17, METTL3, MIB2, MINK1, MLXIPL, MMS22L, MOK, MPDU1, MROH6, MRPS18A, MTHFR, MUS81, NAT9, NCOR2, NDRG2, NDUFB10, NF2, NKTR, NOL11, NPEPPS, NPIPA1, NR2C2, NR2C2AP, NR4A2, NRBP2, NUCB1, NUP62, PCSK4, PFDN5, PIAS3, PILRB, PIP5KL1, PLD2, PLEKHG4, PLEKHJ1, PLXNB3, PMEL, PNKP, POLM, PRRC2A, PSMC3IP, PTBP1, QARS1, QTRT1, RABGGTA, RAD23A, RAD52, RBM3, RGL2, RHBDF2, RIPOR1, RNPEPL1, RPL10A, RPL23, RPL3, RPL38, RPS6KB2, RRP8, RTF2, RUFY1, RUSC1, SART1, SASS6, SEC14L1, SELENOS, SF3B1, SH3BP2, SHISA5, SHMT2, SLC25A1, SLC2A4RG, SLC35B1, SLC38A7, SLC52A3, SPOCD1, STMN1, STX10, SUPT7L, TAF1C, TBCE, TCF3, TGFBI, TKFC, TMC6, TMEM25, TMEM33, TMEM41B, TMEM94, TRMT112, TRPT1, TSPAN4, TTLL3, UBXN1, UNC50, UQCRC1, USF2, VEPH1, VPS28, WAC, WBP1, WDR45, WDR46, WHR1, XPNPEP1, YDJC, ZDHHC13, ZFYVE19, ZGPAT, ZNF276
Column: can-25-4971_table_s19_suppst19.xlsx-sgSRRM2_2-RI_MATS_JC-GeneID

Genes (227): ABCA2, ABCF3, ABTB1, ACADVL, ACTB, ACTG1, ADD1, ALDH3B1, ALG10, AMBRA1, AMDHD2, AMT, ARHGAP27, ARL6IP4, ATAD3B, ATP5F1D, ATP5MC1, ATP6V0B, ATXN2L, AXIN1, BAIAP3, BAP1, BCKDK, CALCOCO1, CALCR, CARD9, CARS1, CCDC78, CCNDBP1, CDIN1, CDK16, CFAP119, CFB, CLIC3, CLK1, CLTCL1, CNOT3, COG4, COL1A1, COMMD4, CPSF1, CPSF7, CRIP2, CTNNB1, CTU2, CXXC1, DCTN1, DDX39A, DDX3X, DDX41, DECR2, DENND4B, DKC1, DMKN, DNASE1, DPP7, DPY19L3, DRG2, DVL2, ECM1, EFTUD2, EIF2B4, EME1, EPN3, ERBB3, ESPN, ESYT3, EXOC7, FANK1, FBXW5, FLOT1, FSTL3, FXR1, GGA3, GIGYF1, GNPTG, GPAA1, GPAT4, GPS2, GRINA, GTF2H4, HAX1, HDAC3, HIRIP3, HK1, HMG20B, HMGA1, HNRNPM, HRAS, HSF4, HSPH1, IDH3G, IFRD2, IKBKB, ING4, IPO4, JMJD7-PLA2G4B, JMJD8, JUP, KAT6B, KIF22, LARP1B, LAT, LDLRAP1, LEMD3, LLGL1, LOC102724594, LSR, LSS, LTA4H, LTBR, MAD2L2, MAMDC4, MAN2C1, MAP3K1, MAP3K14, MARF1, MED12, MED15, METTL17, METTL3, MIB2, MINK1, MLXIPL, MMS22L, MOK, MPDU1, MROH6, MRPS18A, MTHFR, MUS81, NAT9, NCOR2, NDRG2, NDUFB10, NF2, NKTR, NOL11, NPEPPS, NPIPA1, NR2C2, NR2C2AP, NR4A2, NRBP2, NUCB1, NUP62, PCSK4, PFDN5, PIAS3, PILRB, PIP5KL1, PLD2, PLEKHG4, PLEKHJ1, PLXNB3, PMEL, PNKP, POLM, PRRC2A, PSMC3IP, PTBP1, QTRT1, RABGGTA, RAD23A, RAD52, RBM3, RGL2, RHBDF2, RIPOR1, RNPEPL1, RPL10A, RPL23, RPL3, RPL38, RPS6KB2, RRP8, RTF2, RUFY1, RUSC1, SART1, SASS6, SEC14L1, SELENOS, SF3B1, SH3BP2, SHISA5, SHMT2, SLC25A1, SLC2A4RG, SLC35B1, SLC38A7, SLC52A3, SPOCD1, STMN1, STX10, SUPT7L, TAF1C, TBCE, TCF3, TGFBI, TKFC, TMC6, TMEM25, TMEM33, TMEM41B, TMEM94, TRMT112, TRPT1, TSPAN4, TTLL3, UBXN1, UNC50, UQCRC1, USF2, VEPH1, VPS28, WAC, WBP1, WDR45, WDR46, WHR1, XPNPEP1, YDJC, ZDHHC13, ZFYVE19, ZGPAT, ZNF276
Column: can-25-4971_table_s19_suppst19.xlsx-sgSRRM2_2-RI_MATS_JC-geneSymbol

Genes (1136): AARS2, ABCA3, ABCA5, ABCB6, ABCB8, ABCD4, ABHD11, ABHD16A, ABHD18, ABI2, ABRAXAS1, ACACA, ACER2, ACOT9, ACSF2, ACSS1, ACTN1, ACTN4, ACTR3B, ADAM22, ADAM9, ADAMTS13, ADAMTS19, ADAP1, ADCY6, ADCY7, ADGRB1, ADGRB2, ADGRL1, ADK, AGBL2, AGFG2, AHCTF1, AIP, AK2, AKAP17A, AKAP9, AKR1E2, AKT1, AKT2, ALG13, ALS2, AMDHD2, AMPD2, ANAPC10, ANAPC11, ANAPC16, ANGEL2, ANKMY1, ANKRD10, ANKRD13D, ANKRD16, ANKRD36, ANKRD36C, ANKS3, ANKS6, ANXA6, AP1AR, AP1S2, AP2M1, AP4B1, APBB2, APLP2, APRT, ARFGAP2, ARHGAP44, ARID2, ARL16, ARL5B, ARMC10, ARPP19, ARRB2, ASB13, ASIC1, ASIC3, ASL, ASPH, ASXL1, ATG4B, ATG9A, ATL2, ATOSA, ATP11A, ATP2A3, ATP2C1, ATP5ME, ATP6AP2, ATP8B1, ATXN2, ATXN2L, AUH, AURKA, AXIN2, B4GALNT1, BAG6, BBC3, BBOF1, BBS4, BBS5, BCAS3, BCL7B, BECN1, BEX3, BICDL1, BICRA, BLOC1S6, BLTP1, BLVRB, BMAL1, BOK, BPNT1, BRD9, BRMS1, BRSK2, BTN2A1, BUD13, BUD23, C19orf12, C1orf159, C21orf58, C2orf76, C5, C5orf34, CALHM2, CAMKK2, CAMLG, CANT1, CAPG, CAPN10, CARD14, CARMIL2, CATSPERB, CCDC125, CCDC14, CCDC150, CCDC157, CCDC191, CCDC90B, CCND3, CCNDBP1, CCNI, CCNL2, CD2AP, CD46, CD59, CDAN1, CDC14B, CDC7, CDCA3, CDH24, CDK10, CDK11A, CDKAL1, CELF1, CENPI, CENPU, CENPX, CEP162, CEP192, CEP290, CEP350, CEP57L1, CEP63, CEP72, CEP89, CERCAM, CERS4, CERT1, CFAP119, CFAP20DC, CFAP69, CFDP1, CHD1L, CHD2, CHD3, CHD6, CHFR, CHTF18, CKAP5, CKB, CLASP1, CLDN15, CLEC16A, CLN3, CLOCK, CLSTN1, CMC2, CNDP2, CNOT1, CNOT2, CNOT6, CNOT8, CNTRL, COA1, COA4, COBL, COG3, COL4A5, COMMD4, COPE, COPS3, COQ6, CORO7-PAM16, COX7A2, CPLANE1, CPNE1, CPSF7, CRACD, CRACDL, CREBBP, CRTC1, CRTC2, CSNK1D, CSNK1E, CSNK1G3, CSNK2A1, CTBP2, CTNND1, CTTN, D2HGDH, DAGLA, DAP3, DAZAP1, DBI, DCAF10, DCAF11, DCAF16, DCAF17, DCUN1D4, DCXR, DDR1, DDX3X, DDX5, DECR1, DEF8, DEK, DEMA1, DENND10, DENND5A, DET1, DGAT1, DGKD, DHPS, DHX30, DIAPH3, DLG3, DLGAP5, DMAC2, DMC1, DMKN, DMPK, DMTF1, DNAH7, DNAJC10, DNAJC7, DNM1, DOCK6, DOCK8, DOCK9, DPF1, DPP7, DRC8, DUSP16, E2F4, EAPP, ECSIT, EED, EEF1D, EFCAB7, EFEMP1, EFTUD2, EGFL7, EHBP1, EIF1AX, EIF2B3, EIF3H, EIF3K, EIF4G1, EIF4H, ELF4, ELMO2, ELMOD3, ELOVL7, EMC2, EML2, EML4, EMSY, ENAH, ENDOV, ENOSF1, ENTR1, EOLA2, EP400, EPC1, EPHB4, EPS15L1, EPS8L2, ERAL1, ERC1, ERCC1, ERCC8, ERI3, ERLEC1, ESR1, ESRP2, EVPLL, EXO1, EXOC7, EXOG, EXOSC8, EYA3, FAAH2, FAF2, FAHD2B, FAIM, FAM111A, FAM114A2, FAM193B, FAM219B, FAM227B, FAM24B, FANCI, FANCL, FASTK, FASTKD4, FBH1, FBRSL1, FBXL12, FBXL19, FCHO1, FCHSD1, FCSK, FDPS, FEZ1, FGFR1, FIGN, FIGNL1, FKBP7, FMNL1, FMNL3, FNIP2, FOCAD, FOXRED1, FRMD4A, FRS2, FUT8, GABPB2, GAK, GALE, GALNT11, GANAB, GAPVD1, GAS2L3, GATAD2A, GBP2, GEMIN7, GIGYF2, GIT2, GLMP, GNB1L, GNB2, GNL2, GPAA1, GPATCH2, GPS1, GPSM2, GRB10, GREB1, GRIN3B, GRIPAP1, GSE1, GSTM4, GTF2H2, GTF2H2C, GTF3C2, GUK1, HAGH, HAUS5, HDAC11, HDAC7, HDHD5, HERC3, HERC4, HERC6, HEXD, HEXIM2, HGS, HIKESHI, HJURP, HLA-DMA, HLCS, HMBOX1, HMBS, HMCN1, HNRNPA2B1, HNRNPH1, HOMER3, HOOK2, HPCAL1, HPS5, HROB, HSD3B7, HSF1, HTD2, HTT, IAH1, ICE2, IDE, IDH3G, IFI27L1, IFT122, IKBKG, IKZF2, IL17RC, IL4R, IMMP1L, IMPDH1, ING5, INO80E, INTS12, INTS13, IQSEC1, IRAK4, IRF3, IRX4, ITGA2B, ITGB7, ITPA, ITPRID2, ITSN2, JAG2, JMJD8, KATNA1, KCNAB2, KCTD17, KCTD20, KDM2B, KDM3A, KDM6A, KIAA1217, KIAA1958, KIF21A, KIF23, KIZ, KLC1, KLC4, KLHL8, KLK12, KLK8, KYNU, LAMA5, LARP4, LCMT1, LCOR, LDAF1, LDAH, LENG8, LGMN, LLGL2, LMBR1, LOC102724594, LONRF2, LPGAT1, LPXN, LRRC20, LRRC23, LRRC75B, LRRCC1, LRRFIP1, LSM14A, LSR, LTB4R2, LTBP3, LTBP4, LUC7L, LYPLA1, MACROH2A1, MADD, MALRD1, MAMDC4, MAMLD1, MAOB, MAP2K4, MAP3K3, MAP3K4, MAP3K6, MAP4, MAP4K2, MAPK3, MARF1, MARK2, MATCAP1, MATCAP2, MATR3, MAX, MBNL1, MBNL3, MCCC1, MCM3, MCRIP2, MCRS1, MDM4, MED15, MED30, MEF2A, MEGF6, MEGF8, MELK, MEMO1, METTL13, METTL25B, METTL26, METTL4, MFF, MFSD6, MFSD8, MGA, MGAT4B, MIB1, MIMS1, MIS18BP1, MKS1, MLH3, MLLT6, MLPH, MMAB, MMEL1, MOGS, MON2, MORC2, MORF4L2, MORN1, MORN4, MOSMO, MOV10, MPDU1, MPI, MPPE1, MRI1, MROH6, MRPL32, MRPL43, MRPL55, MRPS15, MRPS18A, MRPS25, MRPS28, MSI1, MST1R, MTCP1, MTMR11, MTMR3, MYCBP2, MYL6, MYO5A, MZT2B, NADK, NADSYN1, NAE1, NAGLU, NAPA, NAPRT, NASP, NBEAL2, NBPF11, NBPF12, NBPF14, NBPF8, NCKAP5L, NCOR2, NCSTN, NDRG2, NDUFAF7, NDUFB2, NDUFB6, NEK3, NEK7, NEMP1, NEO1, NFATC3, NFIX, NFRKB, NFU1, NIN, NIPSNAP2, NLE1, NME6, NMU, NOP56, NOVA1, NPHP3, NPIPA6, NPNT, NPRL3, NQO2, NR2C1, NREP, NRIP1, NRSN2, NSMF, NT5C, NTAN1, NUB1, NUDT7, NUP62, NUP88, NUP98, NUSAP1, ODF2L, OGG1, OPN3, OS9, OSBPL10, OSBPL1A, OSBPL7, OSBPL9, OTUD3, OTUD5, PAK4, PALLD, PAM, PAOX, PAPOLA, PAQR5, PARD6G, PARPBP, PBX1, PCDH1, PCED1A, PCM1, PCNX3, PCOLCE, PCYT2, PDCD11, PDCD6, PDLIM2, PDS5A, PDXK, PEX19, PEX5, PGAP2, PHACTR2, PHB1, PHF1, PHF11, PHKA2, PHLPP2, PHPT1, PHRF1, PHTF2, PIEZO1, PIGN, PIGQ, PIKFYVE, PILRB, PITPNM2, PKD1, PKIG, PLAUR, PLD1, PLD3, PLEC, PLEKHB2, PLEKHH3, PLSCR1, PMM2, PNKP, PNPO, PODNL1, POGZ, POLB, POLL, POMT2, PPDPF, PPFIBP1, PPM1N, PPP1R12B, PPP1R13L, PPP1R35, PPP1R7, PRDX5, PREB, PRELID2, PRKAR1A, PRKD1, PRMT2, PRMT7, PROSER3, PRPF39, PRR14, PRRG1, PRRG2, PRUNE1, PSAP, PSMD6, PSMG1, PSPH, PTK2, PTPDC1, PTPN13, PTPN2, PTPN4, PTPN6, PTPRA, PUM1, PUM2, PUS1, PXMP2, PXN, PYROXD2, R3HDM2, RAB15, RAB26, RAB4B, RABEP2, RABEPK, RABGEF1, RACGAP1, RACK1, RAD51AP1, RAD51C, RAD51D, RALGAPA2, RALGPS2, RANBP17, RAP1GAP, RAPGEF1, RASEF, RASSF8, RBBP4, RBIS, RBM12B, RBM25, RBM33, RBM4, RBM42, RC3H2, RCC1, REEP4, RELCH, REPS1, REV3L, RFC2, RGS19, RHNO1, RHOA, RHOBTB3, RHPN1, RIC8B, RLIM, RMND5B, RMP64, RNF115, RNF121, RNF167, RNF170, RNF4, RNF43, RNF8, RPAIN, RPL10, RPRD1A, RPS16, RPS2, RPS24, RPS6KL1, RSAD1, RSRC2, RSRP1, RTCA, RTEL1, SAC3D1, SAMD10, SAP30L, SAPCD2, SAR1B, SAXO4, SCAF11, SDHAF2, SEC11A, SEC16A, SELENBP1, SEMA3B, SEMA3C, SEMA4F, SENP7, SEPTIN2, SERPINB6, SETD5, SETX, SF1, SFI1, SFXN2, SGF29, SH2B1, SH3BP2, SH3GLB2, SHC1, SHLD2, SHOC2, SIGIRR, SIMC1, SIN3A, SIN3B, SIRT7, SIX4, SIX5, SKP1, SLC10A7, SLC12A8, SLC12A9, SLC22A17, SLC25A12, SLC25A19, SLC25A29, SLC25A30, SLC2A8, SLC33A1, SLC35B1, SLC35B3, SLC35D4, SLC37A4, SLC38A6, SLC38A9, SLC39A9, SLC4A10, SLC50A1, SLC52A2, SLC66A2, SLC67A1, SLC6A6, SLC9A7, SLC9B2, SLC9D1, SLMAP, SLTM, SLX1B, SLX4IP, SMARCC2, SMARCE1, SMC4, SMC5, SMC6, SMIM11, SMIM29, SMN1, SMTN, SMUG1, SMURF1, SNAPIN, SNRPA1, SNRPD2, SNX10, SNX14, SNX16, SNX17, SNX5, SNX6, SPART, SPDEF, SPDL1, SPDYA, SPEG, SPG11, SPG7, SPIDR, SPIN1, SPINT1, SPOP, SPRED2, SPRING1, SPRYD7, SRCIN1, SRPK2, SRRM2, SRSF10, SRSF11, SSH1, SSH2, SSH3, SSR4, ST3GAL3, STAG1, STAG2, STARD3, STAU1, STAU2, STK11, STK25, STOML1, STON2, STX16, SUCO, SULT1A3, SUMO1, SUN1, SUOX, SUPT20H, SUPT3H, SUPT6H, SUZ12, SYNE4, SYT10, SYTL5, TADA2A, TAF2, TAFAZZIN, TANC2, TANGO2, TAOK3, TAPT1, TARBP2, TARS3, TBC1D31, TBC1D9B, TBCEL, TBL1XR1, TCERG1, TCF12, TCF25, TCF7L2, TCOF1, TCTN1, TDP1, TELO2, TENT2, TEP1, TEX14, TFDP1, TFDP2, TFPI, TGIF1, TGIF2, THRB, TIAL1, TIMM17B, TIMM23, TIMM50, TIRAP, TJAP1, TJP2, TLCD1, TM7SF2, TMC4, TMC6, TMCC1, TMCO6, TMED3, TMEM116, TMEM132A, TMEM141, TMEM150A, TMEM150C, TMEM161B, TMEM175, TMEM179B, TMEM218, TMEM219, TMEM245, TMEM26, TMEM268, TMEM39A, TMEM43, TMEM50B, TMEM87B, TMPRSS2, TMUB2, TNFRSF12A, TNFRSF18, TNIP1, TNK2, TNNT1, TNPO3, TNRC6A, TNRC6C, TOLLIP, TOM1, TOP1MT, TOP3B, TOP6BL, TOR2A, TP53BP1, TPD52L1, TPGS2, TPRA1, TPTE, TRAF3, TRAFD1, TRAPPC1, TRAPPC6A, TRAPPC8, TRERF1, TRIM37, TRIM65, TRMT13, TRMT2A, TRMT2B, TRPM7, TRPT1, TSC22D4, TSG101, TSLIG1, TSN, TSPAN15, TSTD1, TTC13, TTC28, TTC9C, TUBD1, TYRO3, TYSND1, U2AF2, UAP1, UBA52, UBAP2, UBE2D1, UBE2K, UBE2Q2, UBE2R2, UBE2V1, UBE3A, UBE3B, UBE3D, UBFD1, UBN2, UBXN11, UCHL5, UFD1, UGDH, UIMC1, UROS, USP10, USP15, USP30, USP37, USP4, USPL1, UTP6, VAPB, VAX2, VCPKMT, VPS13C, VPS26A, VPS37C, VPS41, VPS45, VPS54, VPS8, VSIG10, WBP2, WDFY3, WDR17, WDR18, WDR59, WDR90, WRAP73, WRN, WWC2, WWP2, XNDC1N, XPO4, XRCC3, XRRA1, XYLT2, YAP1, YARS1, YDJC, YES1, YIPF2, YIPF4, YJU2B, YKT6, YPEL5, YY1AP1, ZBTB1, ZBTB44, ZBTB7B, ZC3H11A, ZCCHC2, ZCCHC7, ZCWPW1, ZDHHC16, ZDHHC17, ZDHHC3, ZFYVE16, ZFYVE21, ZKSCAN8, ZMAT3, ZMIZ1, ZMYM5, ZMYND11, ZNF107, ZNF184, ZNF195, ZNF202, ZNF211, ZNF212, ZNF226, ZNF254, ZNF263, ZNF28, ZNF30, ZNF329, ZNF34, ZNF417, ZNF418, ZNF433, ZNF44, ZNF445, ZNF451, ZNF512B, ZNF516, ZNF528, ZNF530, ZNF548, ZNF562, ZNF567, ZNF573, ZNF586, ZNF587B, ZNF614, ZNF619, ZNF641, ZNF654, ZNF664, ZNF680, ZNF708, ZNF711, ZNF749, ZNF821, ZNF92, ZNG1A, ZNG1B, ZSCAN32, ZSWIM5, ZZEF1
Column: can-25-4971_table_s19_suppst19.xlsx-sgSRRM2_2-SE_MATS_JC-GeneID

Paper: PMC13669733 (part 15 of 16)
